Paper: PMC3751903
Source: Rummagene, which extracts columns of genes from supplementary tables. Genes are given as human symbols even where the study used another organism, and not in the table's order.

Column: 1471-2164-14-550.nxml--Gene_s
Caption: The 14 predicted ITDs range in size from 4 nt in MRPS34 in A088**2**  Characterization of Barnacle ITD predictions in A08823 and A08878ACADVLACIN1AKAP2DNHD1FLT3FOXP1HSPBP1KIAA1211MRPS34PIEZO1SND1SSPO
Genes (11): ACADVL ACIN1 CRACD DNHD1 FLT3 FOXP1 HSPBP1 MRPS34 PALM2AKAP2 PIEZO1 SND1

Column: 1471-2164-14-550-S2.xls-simulated_ptds-Gene
Caption: those of TopHat-Fusion, the predictions are not (Additional file 1: Table S6, Additional file **2**)  Additional file 2Simulated events and analysis results with Barnacle and TopHat-Fusion  Click here for file
Genes (73): ADAM33 ANKRD54 APOL1 ARHGAP40 BIRC7 C1QTNF6 CDK5RAP1 CENPM CHADL COL20A1 COMT CPT1B CSF2RB CYTH4 DDX27 DEPDC5 DERL3 DESI1 DZANK1 EIF4ENIF1 ENTHD1 ERGIC3 FAM217B GAS2L1 GGT1 GGTLC2 GNAS GTPBP1 HNF4A INPP5J KCNQ2 L3MBTL2 LARGE1 LHFPL7 LIME1 LOC102724197 LPIN3 LRRC75B MB MIEF1 MRTFA NCOA5 NECAB3 NOL4L NPEPL1 OSBP2 PACSIN2 PIGT PREX1 PTPRA RANBP1 SERHL2 SFI1 SLC35H1 SMTN SPECC1L ST13 STAU1 SUN2 SYNGR1 TANGO2 TCEA2 TFIP11 TMPRSS6 TRMT6 TRPC4AP TTPAL TXNRD2 UBE2C UFD1 WFDC5 ZMAT5 ZNF133

Column: 1471-2164-14-550-S2.xls-simulated_itds-Gene
Genes (85): ADISSP ANKRD54 APOBEC3A ARFGEF2 ASCC2 ATP6V1E1 BID C20orf141 CARD10 CBFA2T2 CCDC134 CDH26 CDS2 CHADL CHD6 CHEK2 CIMIP4 CPNE1 CRNKL1 CSTF1 CYP2D6 DDX17 DENND6B DIDO1 DLGAP4 DRG1 DUSP15 ENTPD6 GRAMD4 HRH3 IFT27 JAG1 KCNQ2 KIAA0930 KLHL22 L3MBTL1 LARGE1 LMF2 LOC102724197 MAP1LC3A MFNG MICAL3 MICALL1 MIEF1 MMP11 MRPL40 MYH9 NCOA6 NECAB3 OCSTAMP PLCG1 PRR14L PSMF1 RABL2B RALGAPB RANBP1 RASL10A RBBP9 RBM39 RIMS4 RIPOR3 RNF114 RPL3 SAMD10 SAMHD1 SEZ6L SF3A1 SGK2 SIRAL2 SIRPB2 SLC12A5 SOX10 STAU1 TAF4 TANGO2 TCEA2 TGIF2 TNNC2 TTLL12 TTLL9 VPREB1 XBP1 YDJC YTHDF1 ZBTB46
